Paper: PMC11573840
Gene lists read by software from the paper's tables and supplementary files (Rummagene). Names were converted to human gene symbols, whatever the organism studied; row order is not kept.

Column: 42414_2024_119_MOESM2_ESM.xlsx-Feuil1-id
Genes (172): SCN2B NRXN3 PDK4 ATP6V1G2 CD44 SYT1 CHGA SNAP91 RASL11B SNX10 UCHL1 DIRAS2 DYNC1I1 PPFIBP2 RCAN2 STXBP1 FGF9 SLC14A1 PIRT STAT4 SST CPLX1 GABBR2 CBLN4 KIF1C FOS TGFB1I1 PCSK1 CCK CDH13 SULT4A1 CRYM NAP1L3 SYT4 FGF12 OLFM3 HVCN1 RGS1 EZR SOX9 ACACB SMIM43 SPHKAP TAC1 SYTL4 GABRD GFAP ELAVL4 KCND2 RALYL LPAR1 PNMA8A NEFH NUDT11 APLNR GABRB2 CHST6 ZFP36L1 VCAN RPH3A DAAM2 RARRES2 PLAAT4 PCLO KCNA1 MAL2 INA IL4R GPR22 SLC25A12 BEX5 CLDN5 NEFL ANLN RIT2 SLC17A6 SCG2 GABRG2 SYT13 ASCL1 TTR EFHD1 DOCK1 SH3GL2 AMPH TSPAN13 C1QC SYN2 PCDH8 CADPS SNAP25 GPR158 ENC1 ZCCHC24 TMT1A BCAS1 NEFM PRDX6 PLXNB1 SPARC PAK1 LRRC32 KRT222 STON2 SYNPR CAP2 SLCO4A1 ARRDC4 TNS3 ENTPD2 AQP1 CHGB ENO2 CPNE4 MOBP CP HSPA2 AKR1C3 PNMA2 IFITM1 RASL12 CALB1 FSTL5 SCG5 REEP1 NINJ2 ITGA6 ELOVL4 NAPB SV2B RGS7 HEYL NAP1L5 TXNIP XK GABRA1 RTN1 NMNAT2 SERPINI1 NUPR1 STMN2 AEBP1 MT1F NAP1L2 SERPINA3 TP53INP2 RNF175 FOXJ1 ITPKB ID4 BTBD8 PAQR6 VSNL1 PARM1 GLRB TAGLN3 CAPS MYT1L SERPINB6 TBL1X SLITRK4 PBXIP1 MBP RGS4 DACH2 HHIP FAM107B CXCL1 S100A12 ERC2 SMOC1 SLC12A5

Column: 42414_2024_119_MOESM2_ESM.xlsx-Feuil2-Unnamed_0
Genes (23): GABRA1 STMN2 PAK1 VSNL1 SERPINB6 SYT1 SNAP25 RASL12 SH3GL2 SLITRK4 CXCL1 MAL2 NAP1L2 DYNC1I1 BEX5 AMPH SYT4 GABRG2 ENTPD2 MYT1L TMT1A TAGLN3 RGS7

Column: 42414_2024_119_MOESM2_ESM.xlsx-Feuil3-GABRG2
Genes (11): ENTPD2 SH3GL2 TMT1A TAGLN3 CXCL1 PAK1 MYT1L SYT1 VSNL1 STMN2 SERPINB6
